Paper: PMC4154967
Gene lists read by software from the paper's tables and supplementary files (Rummagene). Names were converted to human gene symbols, whatever the organism studied; row order is not kept.

Column: v1.xml-Table_3-Biomarker
Genes (10): SERPINA1 VEGFA MMP9 CA9 MMP10 SERPINE1 ANG CXCL8 SDC1 APOE
